Gene lists read by software from the paper's tables and supplementary files (Rummagene). Names were converted to human gene symbols, whatever the organism studied; row order is not kept.

Genes (92): ANLN ARHGAP11A ASF1B ASPM AURKA BIRC5 BLM BRIP1 BUB1 CCNA2 CCNB1 CDC20 CDC25C CDC6 CDCA2 CDCA5 CDCA7 CDCA8 CDKN3 CDT1 CENPA CENPE CENPF CENPH CENPK CENPM CENPN CENPO CEP55 CHAF1A CHEK1 CKAP2L CKS2 DEPDC1B DTL E2F1 E2F7 EME1 ENDOG ERCC6L ESPL1 EXO1 FAM111B FANCI FOXM1 GINS2 GTSE1 H1-5 HMGB2 HMMR KIF11 KIF14 KIF15 KIF18A KIF20A KIF2C MAD2L1 MCM10 MCM2 MELK MKI67 MND1 MYBL2 MYCN NCAPG NDC80 NEIL3 NEK2 NUF2 NUSAP1 PBK PCLAF PIMREG PKMYT1 PLK1 POLQ PRC1 PTTG1 RNASEH2A SACK1D SPC25 TACC3 TK1 TPX2 TRIP13 TROAP TTK TYMS UBE2C UBE2T UHRF1 ZWINT
Column: 41416_2024_2666_MOESM8_ESM.xlsx-PPI_genes-Table_S7_List_of_MYCN-score_Associated_Genes_in_PPI_protein_protein_interaction_Network_Analysis

Genes (65): ANLN ASF1B ASPM AURKA BIRC5 BLM BRIP1 BUB1 CCNA2 CCNB1 CDC20 CDC25C CDC6 CDCA2 CDCA5 CDCA8 CDT1 CENPA CENPE CENPF CENPH CENPK CENPM CENPN CEP55 CHEK1 CKAP2L CKS2 DTL E2F1 EME1 ERCC6L ESPL1 EXO1 FANCI FOXM1 GINS2 GTSE1 HMMR KIF11 KIF14 KIF15 KIF18A KIF20A KIF2C MAD2L1 MCM10 MELK MKI67 NCAPG NDC80 NEK2 NUF2 NUSAP1 PBK PCLAF PKMYT1 PLK1 PRC1 PTTG1 SACK1D SPC25 TK1 TPX2 TTK
Column: 41416_2024_2666_MOESM8_ESM.xlsx-PPI_network-Table_S7_Input_Data_of_PPI_Network

Genes (70): ASPM AURKA BIRC5 BRIP1 BUB1 CCNA2 CCNB1 CDC20 CDC25C CDC6 CDCA5 CDCA8 CDKN3 CDT1 CENPA CENPE CENPF CENPH CENPK CENPM CENPN CENPO CEP55 CHAF1A CHEK1 CKS2 DTL E2F1 E2F7 ERCC6L ESPL1 EXO1 FANCI FOXM1 GINS2 HMMR KIF11 KIF14 KIF15 KIF18A KIF20A KIF2C MAD2L1 MCM10 MCM2 MELK MKI67 MYBL2 MYCN NCAPG NDC80 NEK2 NUF2 NUSAP1 PBK PCLAF PKMYT1 PLK1 PRC1 PTTG1 SPC25 TACC3 TK1 TPX2 TRIP13 TTK TYMS UBE2C UBE2T ZWINT
Column: 41416_2024_2666_MOESM8_ESM.xlsx-PPI_network-Unnamed_1

Genes (135): ADRM1 AP3B1 AZGP1 B2M CALR CANX CD1A CD1B CD1C CD1D CD1E CD209 CD4 CD74 CD8A CD8B CIITA CLEC4M CREB1 CTSB CTSE CTSS ECPAS ERAP1 ERAP2 FCER1G FCGRT HFE HLA-A HLA-B HLA-C HLA-DMA HLA-DMB HLA-DOA HLA-DOB HLA-DPA1 HLA-DPB1 HLA-DQA1 HLA-DQA2 HLA-DQB1 HLA-DRA HLA-DRB1 HLA-DRB5 HLA-E HLA-F HLA-G HSP90AA1 HSP90AB1 HSPA1A HSPA1B HSPA1L HSPA2 HSPA4 HSPA5 HSPA6 HSPA8 ICAM1 IFI30 IFNA1 IFNA10 IFNA13 IFNA14 IFNA16 IFNA17 IFNA2 IFNA21 IFNA4 IFNA5 IFNA6 IFNA7 IFNA8 IFNG KIR2DL1 KIR2DL3 KIR2DL4 KIR3DL1 KIR3DL2 KIR3DL3 KLRC1 KLRC2 KLRC3 KLRC4 KLRD1 LGMN LTA MICA MICB MR1 NFYA NFYB NFYC PDIA2 PDIA3 PROCR PSMB8 PSMC1 PSMC2 PSMC3 PSMC4 PSMC5 PSMC6 PSMD1 PSMD10 PSMD11 PSMD13 PSMD14 PSMD2 PSMD3 PSMD4 PSMD5 PSMD6 PSMD7 PSMD8 PSME1 PSME2 PSME3 RAET1E RAET1G RAET1L RELB RFX5 RFXANK RFXAP SLC10A2 TAP1 TAP2 TAPBP TAPBPL THBS1 TRPC4AP UBR1 UBXN1 ULBP1 ULBP2 ULBP3
Column: 41416_2024_2666_MOESM10_ESM.xlsx-Immune_Related_Pathway-Table_S9_List_of_46_Immune-related_Gene_Sets

Genes (461): A2M ABCC4 ACO1 ACTA1 ACTG1 ADAR ADIPOQ AEN AGER AHNAK ALB ANXA6 APOBEC3A APOBEC3C APOBEC3F APOBEC3G APOBEC3H APOD APOH APOM AQP9 ARG2 ARRB1 AZU1 B2M BACH2 BCL3 BECN1 BIRC5 BPHL BPI BST2 C8G CACYBP CAMP CCL1 CCL11 CCL13 CCL14 CCL15 CCL16 CCL17 CCL18 CCL19 CCL2 CCL20 CCL21 CCL22 CCL23 CCL24 CCL25 CCL26 CCL27 CCL28 CCL3 CCL3L3 CCL4 CCL4L2 CCL5 CCL7 CCL8 CCR1 CCR10 CCR3 CCR4 CCR5 CCR6 CCR7 CCR8 CD14 CD4 CD40 CD40LG CD81 CD86 CD8A CDH1 CELA1 CETP CHIT1 CLDN4 COLEC10 COLEC12 CRABP1 CRABP2 CREB1 CRP CSK CSRP1 CST4 CTSG CTSS CXCL1 CXCL10 CXCL11 CXCL12 CXCL13 CXCL14 CXCL16 CXCL2 CXCL3 CXCL5 CXCL6 CXCL9 CXCR4 CXCR6 CYBB CYLD DAXX DCD DCK DDX17 DEFA1 DEFA3 DEFA4 DEFA5 DEFA6 DEFB1 DEFB103A DEFB103B DEFB104A DEFB104B DEFB105A DEFB105B DEFB106A DEFB106B DEFB107A DEFB107B DEFB108B DEFB110 DEFB112 DEFB113 DEFB114 DEFB115 DEFB116 DEFB118 DEFB119 DEFB121 DEFB123 DEFB124 DEFB125 DEFB126 DEFB127 DEFB128 DEFB129 DEFB130A DEFB131A DEFB132 DEFB134 DEFB136 DES DHX58 DLL4 DMBT1 DUOX1 DUOX2 ECD EED EIF2AK2 ELANE ELAVL1 ELN F2R F2RL1 FABP12 FABP2 FABP3 FABP4 FABP5 FABP6 FABP7 FABP9 FASLG FCN2 FGA FGF2 FGR FURIN GBP2 GDF15 GFAP GNAI1 GNLY GRN HAMP HCK HDAC1 HFE HGF HJV HLA-B HMGB1 HMOX1 HRG HTN1 HTN3 HTR1A IDO1 IFIH1 IFNA1 IFNAR1 IFNAR2 IFNB1 IFNG IFNGR1 IKBKE IL10 IL12B IL13 IL15 IL17A IL18 IL1A IL1B IL2 IL22 IL27 IL4 IL6 IL7R ILK IREB2 IRF1 IRF3 IRF5 IRF7 IRF9 ISG15 ISG20 ISG20L2 ITGAV JAK1 JAK2 JUN JUND KCNH2 KLKB1 KLRK1 KNG1 LALBA LANCL1 LBP LCN1 LCN10 LCN12 LCN15 LCN2 LCN6 LCN8 LCN9 LCNL1 LEAP2 LEP LIMS1 LMBR1 LMBR1L LPA LRP1 LTA LTB4R LTBP1 LTF LYZ MAP2K1 MAP2K2 MAPK1 MAPK14 MAPK3 MAPK8 MAPT MARCO MASP1 MASP2 MAVS MBL2 MIF MMP12 MMP9 MPO MSR1 MUC4 MUC5AC MX1 MX2 NDRG1 NEDD4 NEO1 NFKB1 NFKBIZ NLRX1 NOD1 NOD2 NOS1 NOS2 NOX1 NOX3 NOX4 NOX5 OAS1 OASL OBP2A OBP2B OLR1 ORM1 ORM2 PAEP PCSK1 PCSK2 PDCD1 PDF PDGFRA PDGFRB PDYN PENK PF4 PF4V1 PGC PGLYRP1 PGLYRP2 PGLYRP3 PGLYRP4 PI15 PI3 PIK3CG PLA2G2A PLAAT4 PLAU PLSCR1 PLTP PML PMP2 PPARG PPBP PPIA PPP4C PRDX1 PRDX2 PROC PRTN3 PTGDR PTGDS PTGS2 PTK2 PTK2B PTX3 R3HDML RBP1 RBP2 RBP4 RBP5 RBP7 REG3G RELA RIGI RNASE2 RNASE3 RNASE7 RNASEL ROBO3 RSAD2 S100A1 S100A10 S100A11 S100A12 S100A13 S100A14 S100A16 S100A2 S100A3 S100A5 S100A6 S100A7 S100A7A S100A8 S100A9 S100B S100G S100P S100Z SEMG1 SEMG2 SERPINA3 SERPIND1 SFTPA1 SFTPA2 SFTPD SKIC2 SLC11A1 SLC22A17 SLC29A3 SLC40A1 SLPI SOCS1 SOCS3 SOD1 SP1 SPAG11A SPAG11B SPINK5 SRC STAB2 STAT1 STAT3 STING1 SYTL1 TAFA1 TAFA2 TAFA3 TAFA4 TAFA5 TANK TBK1 TCF7L2 TCHHL1 TFR2 TFRC TGFB1 TINAGL1 TK2 TLR1 TLR2 TLR3 TLR4 TLR7 TLR8 TMPRSS6 TMSB10 TMSB15A TMSB15B TMSB4X TMSB4Y TNF TNFAIP3 TNFRSF10A TNFRSF10B TNFSF10 TNFSF11 TNFSF4 TPM2 TPT1 TRAF3 TRIM22 TRIM27 TRIM5 TXK TYK2 UMODL1 UNC93B1 VCAM1 VDR VEGFA VIM VTN WFDC2 WFIKKN1 WNT5A XCL1 XCL2 ZC3HAV1 ZC3HAV1L ZYX
Column: 41416_2024_2666_MOESM10_ESM.xlsx-Immune_Related_Pathway-Unnamed_1

Genes (64): AKT1 AKT2 AKT3 BCL10 BLNK BTK CARD11 CD19 CD22 CD72 CD79A CD79B CD81 CHP2 CHUK CR2 FCGR2B FOS GSK3B HRAS IFITM1 IKBKB IKBKG INPP5D JUN KRAS LILRB3 LYN MALT1 NFAT5 NFATC1 NFATC2 NFATC3 NFATC4 NFKB1 NFKBIA NFKBIB NFKBIE NRAS PIK3CA PIK3CB PIK3CD PIK3CG PIK3R1 PIK3R2 PIK3R3 PIK3R5 PLCG2 PPP3CA PPP3CB PPP3CC PPP3R1 PPP3R2 PRKCB PTPN6 RAC1 RAC2 RAC3 RASGRP3 RELA SYK VAV1 VAV2 VAV3
Column: 41416_2024_2666_MOESM10_ESM.xlsx-Immune_Related_Pathway-Unnamed_2

Genes (95): C3 C5 CAMP CCL1 CCL11 CCL13 CCL14 CCL15 CCL16 CCL17 CCL18 CCL19 CCL2 CCL20 CCL21 CCL22 CCL23 CCL24 CCL25 CCL26 CCL27 CCL28 CCL3 CCL3L3 CCL4 CCL4L2 CCL5 CCL7 CCL8 CCN1 CKLF CMA1 CTSG CX3CL1 CXCL1 CXCL10 CXCL11 CXCL12 CXCL13 CXCL14 CXCL16 CXCL17 CXCL2 CXCL3 CXCL5 CXCL6 CXCL9 DEFA1 DEFA3 DEFA5 DEFB1 DEFB103A DEFB104A EDN1 EDN2 EDN3 FGF10 FGF2 HTN3 LECT2 PF4 PF4V1 PLAU PPBP PROK2 RNASE2 SAA1 SAA2 SBDS SEMA3A SEMA3B SEMA3C SEMA3D SEMA3E SEMA3F SEMA3G SEMA4A SEMA4B SEMA4C SEMA4D SEMA4F SEMA4G SEMA5A SEMA5B SEMA6A SEMA6B SEMA6C SEMA6D SEMA7A SLIT1 SLIT2 TNC TYMP XCL1 XCL2
Column: 41416_2024_2666_MOESM10_ESM.xlsx-Immune_Related_Pathway-Unnamed_3

Genes (44): C5AR1 CCR1 CCR10 CCR3 CCR4 CCR5 CCR6 CCR7 CCR8 CCR9 CCRL2 CMKLR1 CX3CR1 CXCR3 CXCR4 CXCR5 CXCR6 CYSLTR1 CYSLTR2 EDNRA EDNRB FPR1 FPR2 GPR17 GPR32 GPR33 LTB4R LTB4R2 PLAUR PLXNA1 PLXNA2 PLXNA3 PLXNA4 PLXNB1 PLXNB2 PLXNB3 PLXNC1 PLXND1 PTAFR ROBO1 ROBO2 ROBO3 RXFP3 XCR1
Column: 41416_2024_2666_MOESM10_ESM.xlsx-Immune_Related_Pathway-Unnamed_4

Genes (427): ADA2 ADIPOQ ADM ADM2 AGRP AGT AMBN AMELX AMH ANGPTL5 ANGPTL7 APLN AREG ARTN AVP AZU1 BDNF BMP1 BMP10 BMP15 BMP2 BMP3 BMP4 BMP5 BMP6 BMP7 BMP8A BMP8B BTC C3 C5 CALCA CALCB CAMP CAT CCK CCL1 CCL11 CCL13 CCL14 CCL15 CCL16 CCL17 CCL18 CCL19 CCL2 CCL20 CCL21 CCL22 CCL23 CCL24 CCL25 CCL26 CCL27 CCL28 CCL3 CCL3L3 CCL4 CCL4L2 CCL5 CCL7 CCL8 CCN1 CCN2 CD320 CD40LG CD70 CER1 CGA CGB1 CGB2 CGB5 CGB7 CGB8 CHGA CHGB CKLF CLCF1 CLEC11A CMA1 CMTM1 CMTM2 CMTM3 CMTM4 CMTM5 CMTM6 CMTM7 CMTM8 CNTF CORT CRH CRIPTO CSF1 CSF2 CSF3 CSH1 CSH2 CSHL1 CSPG5 CTF1 CTSG CX3CL1 CXCL1 CXCL10 CXCL11 CXCL12 CXCL13 CXCL14 CXCL16 CXCL17 CXCL2 CXCL3 CXCL5 CXCL6 CXCL9 DEFA1 DEFA3 DEFA5 DEFB1 DEFB103A DEFB104A DKK1 EBI3 EDN1 EDN2 EDN3 EGF EPGN EPO EREG ESM1 FAM3B FAM3C FAM3D FASLG FGF1 FGF10 FGF11 FGF12 FGF13 FGF14 FGF16 FGF17 FGF18 FGF19 FGF2 FGF20 FGF21 FGF22 FGF23 FGF3 FGF4 FGF5 FGF6 FGF7 FGF8 FGF9 FIGNL2 FLT3LG FSHB GAL GALP GAST GCG GDF1 GDF10 GDF11 GDF15 GDF2 GDF3 GDF5 GDF6 GDF7 GDF9 GDNF GH1 GH2 GHRH GHRL GIP GKN1 GMFB GMFG GNRH1 GNRH2 GPHA2 GPHB5 GPI GREM1 GREM2 GRN GRP GUCA2A HAMP HBEGF HDGF HGF HTN3 IAPP IFNA1 IFNA10 IFNA13 IFNA14 IFNA16 IFNA17 IFNA2 IFNA21 IFNA4 IFNA5 IFNA6 IFNA7 IFNA8 IFNB1 IFNE IFNG IFNK IFNW1 IGF1 IGF2 IL10 IL11 IL12A IL12B IL13 IL15 IL16 IL17A IL17B IL17C IL17D IL17F IL18 IL19 IL1A IL1B IL1RN IL2 IL20 IL21 IL22 IL23A IL24 IL25 IL26 IL27 IL3 IL31 IL32 IL33 IL34 IL38 IL4 IL5 IL6 IL6ST IL7 IL9 INHA INHBA INHBB INHBC INHBE INS INS-IGF2 INSL3 INSL4 INSL5 INSL6 JAG1 JAG2 KITLG KL LACRT LECT2 LEFTY1 LEFTY2 LEP LHB LIF LRSAM1 LTA LTB LTBP1 LTBP2 LTBP3 LTBP4 MDK MIA MIF MLN MSTN NAMPT NDP NENF NGF NMB NODAL NPFF NPPA NPPB NPPC NPY NRG1 NRG2 NRG3 NRG4 NRTN NTF3 NTF4 NTS NUDT6 OGN OSGIN1 OSM OSTN OXT PDGFA PDGFB PDGFC PDGFD PDGFRA PDGFRB PDGFRL PDYN PENK PF4 PF4V1 PGF PLAU PMCH PNOC POMC PPBP PPY PRL PRLH PROK1 PROK2 PSPN PTH PTH2 PTHLH PTN PYY QRFP RABEP1 RABEP2 REG1A RETN RETNLB RLN1 RLN2 RLN3 RNASE2 S100A6 SAA1 SAA2 SBDS SCG2 SCGB3A1 SCT SECTM1 SEMA3A SEMA3B SEMA3C SEMA3D SEMA3E SEMA3F SEMA3G SEMA4A SEMA4B SEMA4C SEMA4D SEMA4F SEMA4G SEMA5A SEMA5B SEMA6A SEMA6B SEMA6C SEMA6D SEMA7A SLIT1 SLIT2 SLURP1 SPP1 SST STC1 STC2 TAC1 TG TGFA TGFB1 TGFB2 TGFB3 THPO TNC TNF TNFRSF11B TNFSF10 TNFSF11 TNFSF12 TNFSF13 TNFSF13B TNFSF14 TNFSF15 TNFSF18 TNFSF4 TNFSF8 TNFSF9 TOR2A TRH TSHB TSLP TXLNA TYMP UCN UCN2 UCN3 UTS2 VEGFA VEGFB VEGFC VGF VIP XCL1 XCL2
Column: 41416_2024_2666_MOESM10_ESM.xlsx-Immune_Related_Pathway-Unnamed_5

Genes (294): ACVR1B ACVR1C ACVR2A ACVR2B ACVRL1 ADCYAP1R1 ADIPOR1 ADIPOR2 ADRB1 ADRB2 AGTR1 AGTR2 AMHR2 ANGPT1 ANGPT4 ANGPTL1 ANGPTL2 ANGPTL3 ANGPTL4 ANGPTL6 APLNR AR AVPR1A AVPR1B AVPR2 BMPR1A BMPR1B BMPR2 BRD8 C3AR1 C5AR1 CALCR CALCRL CCR1 CCR10 CCR3 CCR4 CCR5 CCR6 CCR7 CCR8 CCR9 CCRL2 CD40 CMKLR1 CNTFR CRHR1 CRHR2 CRIM1 CRLF1 CRLF2 CRLF3 CSF1R CSF2RA CSF2RB CSF3R CX3CR1 CXCR3 CXCR4 CXCR5 CXCR6 CYSLTR1 CYSLTR2 EDNRA EDNRB EGFR ENG EPOR ESR1 ESR2 ESRRA ESRRB ESRRG FGFR1 FGFR2 FGFR3 FGFR4 FGFRL1 FLT1 FLT3 FLT4 FPR1 FPR2 FSHR GALR2 GALR3 GCGR GHR GHRHR GHSR GIPR GLP1R GLP2R GNRHR GPR17 GPR32 GPR33 HNF4A HNF4G HTR3A HTR3B HTR3C HTR3D HTR3E IFNAR1 IFNAR2 IFNGR1 IFNGR2 IGF1R IGF2R IL10RA IL10RB IL11RA IL12RB1 IL12RB2 IL13RA1 IL13RA2 IL15RA IL17RA IL17RB IL17RC IL17RD IL17RE IL18R1 IL18RAP IL1R1 IL1R2 IL1RAP IL20RA IL20RB IL21R IL22RA1 IL22RA2 IL23R IL27RA IL2RA IL2RB IL2RG IL31RA IL33R IL36R IL3RA IL4R IL5RA IL6R IL7R IL9R INSR KDR LEPR LGR4 LGR5 LGR6 LHCGR LIFR LTB4R LTB4R2 LTBR MC1R MC2R MC3R MC4R MCHR1 MCHR2 MET MLNR MPL MTNR1A MTNR1B NGFR NMBR NPR1 NPR3 NR0B1 NR0B2 NR1D1 NR1D2 NR1H2 NR1H3 NR1H4 NR1I2 NR1I3 NR2C1 NR2C2 NR2E1 NR2E3 NR2F1 NR2F2 NR2F6 NR3C1 NR3C2 NR4A1 NR4A2 NR4A3 NR5A1 NR5A2 NR6A1 NRP1 NRP2 OGFR OPRD1 OPRK1 OPRL1 OPRM1 OSMR OXTR PGR PGRMC2 PLAUR PLXNA1 PLXNA2 PLXNA3 PLXNA4 PLXNB1 PLXNB2 PLXNB3 PLXNC1 PLXND1 PPARA PPARD PPARG PRLHR PRLR PTAFR PTGDR PTGDS PTGER1 PTGER2 PTGER3 PTGER4 PTGFR PTH1R PTH2R RARA RARB RARG ROBO1 ROBO2 ROBO3 RORA RORB RORC RXFP1 RXFP2 RXFP3 RXRA RXRB RXRG S1PR1 S1PR2 SCTR SDC1 SDC2 SDC3 SDC4 SORT1 SSTR1 SSTR2 SSTR5 TACR1 TEK TGFBR1 TGFBR2 TGFBR3 THRA THRB TIE1 TNFRSF10A TNFRSF10B TNFRSF10C TNFRSF10D TNFRSF11A TNFRSF12A TNFRSF13B TNFRSF13C TNFRSF14 TNFRSF17 TNFRSF18 TNFRSF19 TNFRSF1A TNFRSF1B TNFRSF21 TNFRSF25 TNFRSF4 TNFRSF6B TNFRSF8 TNFRSF9 TRHR TSHR TUBB3 VDR VIPR1 VIPR2 XCR1
Column: 41416_2024_2666_MOESM10_ESM.xlsx-Immune_Related_Pathway-Unnamed_6

Genes (17): IFNA10 IFNA13 IFNA14 IFNA16 IFNA17 IFNA2 IFNA21 IFNA4 IFNA5 IFNA6 IFNA7 IFNA8 IFNB1 IFNE IFNG IFNK IFNW1
Column: 41416_2024_2666_MOESM10_ESM.xlsx-Immune_Related_Pathway-Unnamed_7

Genes (38): IL11 IL12A IL12B IL13 IL15 IL16 IL17A IL17B IL17C IL17D IL17F IL18 IL19 IL1A IL1B IL1RN IL2 IL20 IL21 IL22 IL23A IL24 IL25 IL26 IL27 IL3 IL31 IL32 IL33 IL34 IL38 IL4 IL5 IL6 IL6ST IL7 IL9 TXLNA
Column: 41416_2024_2666_MOESM10_ESM.xlsx-Immune_Related_Pathway-Unnamed_9

Genes (37): IL10RA IL10RB IL11RA IL12RB1 IL12RB2 IL13RA1 IL13RA2 IL15RA IL17RA IL17RB IL17RC IL17RD IL17RE IL18R1 IL18RAP IL1R1 IL1R2 IL1RAP IL20RA IL20RB IL21R IL22RA1 IL22RA2 IL23R IL27RA IL2RA IL2RB IL2RG IL31RA IL33R IL36R IL3RA IL4R IL5RA IL6R IL7R IL9R
Column: 41416_2024_2666_MOESM10_ESM.xlsx-Immune_Related_Pathway-Unnamed_10

Genes (127): ARAF BID BRAF CASP3 CD244 CD247 CD48 CHP2 CSF2 FAS FASLG FCER1G FCGR3A FCGR3B FYN GRB2 GZMB HCST HLA-A HLA-B HLA-C HLA-E HLA-G HRAS ICAM1 ICAM2 IFNA1 IFNA10 IFNA13 IFNA14 IFNA16 IFNA17 IFNA2 IFNA21 IFNA4 IFNA5 IFNA6 IFNA7 IFNA8 IFNAR1 IFNAR2 IFNB1 IFNG IFNGR1 IFNGR2 ITGAL ITGB2 KIR2DL1 KIR2DL3 KIR2DL4 KIR3DL1 KIR3DL2 KLRC1 KLRC2 KLRC3 KLRD1 KLRK1 KRAS LAT LCK LCP2 MAP2K1 MAP2K2 MAPK1 MAPK3 MICA MICB NCR1 NCR2 NCR3 NFAT5 NFATC1 NFATC2 NFATC3 NFATC4 NRAS PAK1 PIK3CA PIK3CB PIK3CD PIK3CG PIK3R1 PIK3R2 PIK3R3 PIK3R5 PLCG1 PLCG2 PPP3CA PPP3CB PPP3CC PPP3R1 PPP3R2 PRF1 PRKCA PRKCB PRKCG PTK2B PTPN11 PTPN6 RAC1 RAC2 RAC3 RAF1 SH2D1A SH2D1B SH3BP2 SHC1 SHC2 SHC3 SHC4 SOS1 SOS2 SYK TNF TNFRSF10A TNFRSF10B TNFRSF10C TNFRSF10D TNFSF10 TYROBP ULBP1 ULBP2 ULBP3 VAV1 VAV2 VAV3 ZAP70
Column: 41416_2024_2666_MOESM10_ESM.xlsx-Immune_Related_Pathway-Unnamed_11

Genes (92): AKT1 AKT2 AKT3 BCL10 CARD11 CBL CBLB CBLC CD247 CD28 CD3D CD3E CD3G CD4 CD40LG CD8A CD8B CDC42 CDK4 CHP2 CHUK CSF2 CTLA4 FOS FYN GRAP2 GRB2 HRAS ICOS IFNG IKBKB IKBKG IL10 IL2 IL4 IL5 ITK JUN KRAS LAT LCK LCP2 MALT1 MAP3K14 MAP3K8 NCK1 NCK2 NFAT5 NFATC1 NFATC2 NFATC3 NFATC4 NFKB1 NFKBIA NFKBIB NFKBIE NRAS PAK1 PAK2 PAK3 PAK4 PAK6 PDCD1 PDK1 PIK3CA PIK3CB PIK3CD PIK3CG PIK3R1 PIK3R2 PIK3R3 PIK3R5 PLCG1 PPP3CA PPP3CB PPP3CC PPP3R1 PPP3R2 PRKCQ PTPN6 PTPRC RASGRP1 RELA RHOA SOS1 SOS2 TEC TNF VAV1 VAV2 VAV3 ZAP70
Column: 41416_2024_2666_MOESM10_ESM.xlsx-Immune_Related_Pathway-Unnamed_12

Genes (33): BMP1 BMP10 BMP15 BMP2 BMP3 BMP4 BMP5 BMP6 BMP7 BMP8A BMP8B GDF1 GDF10 GDF11 GDF15 GDF2 GDF3 GDF5 GDF6 GDF7 GDF9 GDNF INHA INHBA INHBB INHBC INHBE LEFTY1 LEFTY2 NODAL TGFB1 TGFB2 TGFB3
Column: 41416_2024_2666_MOESM10_ESM.xlsx-Immune_Related_Pathway-Unnamed_13

Genes (12): ACVR1B ACVR1C ACVR2A ACVR2B ACVRL1 AMHR2 BMPR1A BMPR1B BMPR2 TGFBR1 TGFBR2 TGFBR3
Column: 41416_2024_2666_MOESM10_ESM.xlsx-Immune_Related_Pathway-Unnamed_14

Genes (12): TNFRSF11B TNFSF10 TNFSF11 TNFSF12 TNFSF13 TNFSF13B TNFSF14 TNFSF15 TNFSF18 TNFSF4 TNFSF8 TNFSF9
Column: 41416_2024_2666_MOESM10_ESM.xlsx-Immune_Related_Pathway-Unnamed_15

Genes (19): TNFRSF10B TNFRSF10C TNFRSF10D TNFRSF11A TNFRSF12A TNFRSF13B TNFRSF13C TNFRSF14 TNFRSF17 TNFRSF18 TNFRSF19 TNFRSF1A TNFRSF1B TNFRSF21 TNFRSF25 TNFRSF4 TNFRSF6B TNFRSF8 TNFRSF9
Column: 41416_2024_2666_MOESM10_ESM.xlsx-Immune_Related_Pathway-Unnamed_16

Genes (5): CD274 LGALS9 NECTIN3 PDCD1LG2 VSIR
Column: 41416_2024_2666_MOESM10_ESM.xlsx-Immune_Related_Pathway-Unnamed_18

Genes (11): CD40 CD58 CD70 ICOSLG SLAMF1 TNFSF14 TNFSF15 TNFSF18 TNFSF4 TNFSF8 TNFSF9
Column: 41416_2024_2666_MOESM10_ESM.xlsx-Immune_Related_Pathway-Unnamed_19

Genes (10): BACH2 BANK1 BLK BTLA CD79A CD79B FCRL1 FCRL3 HVCN1 RALGPS2
Column: 41416_2024_2666_MOESM10_ESM.xlsx-Immune_Related_Pathway-Unnamed_20

Genes (259): BMP1 BMP10 BMP15 BMP2 BMP2K BMP3 BMP4 BMP5 BMP6 BMP7 BMP8A BMP8B BMPER BMPR1A BMPR1B BMPR2 CCL1 CCL11 CCL13 CCL14 CCL15 CCL16 CCL17 CCL18 CCL19 CCL2 CCL20 CCL21 CCL22 CCL23 CCL24 CCL25 CCL26 CCL27 CCL28 CCL3 CCL3L1 CCL3L3 CCL4 CCL4L1 CCL5 CCL7 CCL8 CCR1 CCR10 CCR2 CCR3 CCR4 CCR5 CCR6 CCR7 CCR8 CCR9 CCRL2 CSF1 CSF1R CSF2 CSF2RA CSF2RB CSF3 CSF3R CX3CL1 CX3CR1 CXCL1 CXCL10 CXCL11 CXCL12 CXCL13 CXCL14 CXCL16 CXCL17 CXCL2 CXCL3 CXCL5 CXCL6 CXCL8 CXCL9 CXCR1 CXCR2 CXCR3 CXCR4 CXCR5 CXCR6 EPO EPOR HACL2 IFNA1 IFNA10 IFNA13 IFNA14 IFNA16 IFNA17 IFNA2 IFNA21 IFNA4 IFNA5 IFNA6 IFNA7 IFNA8 IFNAR1 IFNAR2 IFNB1 IFNE IFNG IFNGR1 IFNGR2 IFNK IFNL1 IFNL2 IFNL3 IFNLR1 IFNW1 IL10 IL10RA IL10RB IL11 IL11RA IL12A IL12B IL12RB1 IL12RB2 IL13 IL13RA1 IL13RA2 IL15 IL15RA IL16 IL17A IL17B IL17C IL17D IL17F IL17RA IL17RB IL17RC IL17RD IL17RE IL17REL IL18 IL18BP IL18R1 IL18RAP IL19 IL1A IL1B IL1R1 IL1R2 IL1RAP IL1RAPL1 IL1RAPL2 IL1RN IL2 IL20 IL20RA IL20RB IL21 IL21R IL22 IL22RA1 IL22RA2 IL23A IL23R IL24 IL25 IL26 IL27 IL27RA IL2RA IL2RB IL2RG IL3 IL31 IL31RA IL32 IL33 IL33R IL34 IL36A IL36B IL36G IL36R IL36RN IL37 IL38 IL3RA IL4 IL4I1 IL4R IL5 IL5RA IL6 IL6R IL6ST IL7 IL7R IL9 IL9R ILDR1 ILDR2 ILF2 ILF3 ILK ILKAP NOCT TGFA TGFB1 TGFB1I1 TGFB2 TGFB3 TGFBI TGFBR1 TGFBR2 TGFBR3 TGFBRAP1 TIPE1 TIPE2 TIPE3 TNF TNFAIP1 TNFAIP2 TNFAIP3 TNFAIP6 TNFAIP8 TNFRSF10A TNFRSF10B TNFRSF10C TNFRSF10D TNFRSF11A TNFRSF11B TNFRSF12A TNFRSF13B TNFRSF13C TNFRSF14 TNFRSF17 TNFRSF18 TNFRSF19 TNFRSF1A TNFRSF1B TNFRSF21 TNFRSF25 TNFRSF4 TNFRSF6B TNFRSF8 TNFRSF9 TNFSF10 TNFSF11 TNFSF12 TNFSF12-TNFSF13 TNFSF13 TNFSF13B TNFSF14 TNFSF15 TNFSF18 TNFSF4 TNFSF8 TNFSF9 TPO XCL1 XCL2
Column: 41416_2024_2666_MOESM10_ESM.xlsx-Immune_Related_Pathway-Unnamed_21

Genes (47): ADORA2A BTLA BTNL2 CD160 CD200 CD200R1 CD244 CD27 CD274 CD276 CD28 CD40 CD40LG CD44 CD48 CD70 CD80 CD86 CTLA4 HAVCR2 HHLA2 ICOS ICOSLG IDO1 IDO2 KIR3DL1 LAG3 LAIR1 LGALS9 NRP1 PDCD1 PDCD1LG2 TIGIT TMIGD2 TNFRSF14 TNFRSF18 TNFRSF25 TNFRSF4 TNFRSF8 TNFRSF9 TNFSF14 TNFSF15 TNFSF18 TNFSF4 TNFSF9 VSIR VTCN1
Column: 41416_2024_2666_MOESM10_ESM.xlsx-Immune_Related_Pathway-Unnamed_23

Genes (20): HFE HLA-A HLA-B HLA-C HLA-DMA HLA-DMB HLA-DOA HLA-DOB HLA-DPA1 HLA-DPB1 HLA-DQA1 HLA-DQA2 HLA-DQB1 HLA-DQB2 HLA-DRA HLA-DRB1 HLA-DRB5 HLA-E HLA-F HLA-G
Column: 41416_2024_2666_MOESM10_ESM.xlsx-Immune_Related_Pathway-Unnamed_26

Genes (15): CCL5 CD19 CD8B CXCL10 CXCL13 CXCL9 GNLY GZMB IFNG IL12A IL12B IRF1 PRF1 STAT1 TBX21
Column: 41416_2024_2666_MOESM10_ESM.xlsx-Immune_Related_Pathway-Unnamed_28

Genes (9): CD68 CLEC5A CYBB FUCA1 GPNMB HS3ST2 LGMN MMP9 TM4SF19
Column: 41416_2024_2666_MOESM10_ESM.xlsx-Immune_Related_Pathway-Unnamed_29

Genes (9): EVI2B HSD17B11 KDM6B MEGF9 MNDA NLRP12 PADI4 SELL TRANK1
Column: 41416_2024_2666_MOESM10_ESM.xlsx-Immune_Related_Pathway-Unnamed_32

Genes (40): AIM2 ANXA1 BLNK BST2 CCND1 CD14 CD276 CD44 CXCL10 CXCL9 HMOX1 ICAM1 IFIT1 IFIT2 IFIT3 IFITM3 IL1RN IL33 ISG15 ITGA2 LGMN MMP7 MX1 MX2 NOX1 OAS1 OAS2 OAS3 PLA2G2A PLA2G2D PLAT PLAUR PPARG PTGES REL RETNLB SCARB1 TIRAP TLR2 TNFRSF12A
Column: 41416_2024_2666_MOESM10_ESM.xlsx-Immune_Related_Pathway-Unnamed_34

Genes (10): CLEC4C CXCR3 GZMB IL3RA IRF7 IRF8 LILRA4 PHEX PLD4 PTCRA
Column: 41416_2024_2666_MOESM10_ESM.xlsx-Immune_Related_Pathway-Unnamed_35

Genes (10): BTLA CD160 CD244 CD274 CTLA4 HAVCR2 LAG3 LAIR1 TIGIT VSIR
Column: 41416_2024_2666_MOESM10_ESM.xlsx-Immune_Related_Pathway-Unnamed_36

Genes (13): CD2 CD226 CD27 CD28 CD40LG ICOS SLAMF1 TNFRSF18 TNFRSF25 TNFRSF4 TNFRSF8 TNFRSF9 TNFSF14
Column: 41416_2024_2666_MOESM10_ESM.xlsx-Immune_Related_Pathway-Unnamed_37

Genes (8): CD38 CSF2 CTLA4 IFNG IL12RB2 LTA STAT4 TBX21
Column: 41416_2024_2666_MOESM10_ESM.xlsx-Immune_Related_Pathway-Unnamed_40

Genes (6): CXCR6 GATA3 IL26 LAIR2 PMCH SMAD2
Column: 41416_2024_2666_MOESM10_ESM.xlsx-Immune_Related_Pathway-Unnamed_41

Genes (119): ACAP1 ARHGAP15 ARHGAP25 ARHGAP30 ARHGAP9 CCL5 CCR2 CCR7 CD2 CD247 CD27 CD28 CD38 CD3D CD3E CD3G CD40 CD48 CD52 CD53 CD6 CD79A CD86 CD8A CFH CFHR1 CLEC2D CORO1A CSF2RB CST7 CYBB DOCK11 DOCK2 DOK2 EVI2B F5 FCRL3 FCRL5 FYB1 GIMAP4 GIMAP5 GIMAP6 GIMAP7 GLYR1 GPR171 GPR18 GPSM3 GZMK HCLS1 HCST ICOS IFFO1 IKZF1 IL10RA IL16 IL2RB IL2RG IL7R INPP5D IRF4 ITGA4 ITK ITM2C KLHL6 KLRD1 KLRK1 LAT LAX1 LCK LCP2 LILRB1 LPXN LY9 MAL MFNG MPEG1 MS4A1 MS4A6A MZB1 NCF4 NCKAP1L NLRC3 P2RY8 PAG1 PARVG PAX5 PIK3CD PLAC8 PLEK PRKCB PRKCQ PTPRC PTPRCAP PVRIG RIPOR2 SASH3 SELL SELPLG SH2D1A SIRPG SIT1 SLAMF1 SLAMF6 SPNS1 STAT4 STK10 TARP TBC1D10C TBX21 TCL1A THEMIS2 TIGIT TLR1 TNFRSF4 TRAF3IP3 TRAT1 VAMP5 XCL1 XCL2
Column: 41416_2024_2666_MOESM10_ESM.xlsx-Immune_Related_Pathway-Unnamed_42

Genes (70): ACP5 ACSL4 ADAT2 ADPRH AHCYL1 ANKRD10 BATF BCL2L1 CADM1 CASP1 CCR8 CD177 CD274 CHRNA6 CHST2 CHST7 CSF1 CSF2RB CTLA4 CTSC ENTPD1 ERI1 ETV7 FKBP1A GCNT1 GRSF1 HS3ST3B1 HSDL2 HTATIP2 ICOS IKZF2 IL12RB2 IL1R1 IL1R2 IL21R JAK1 KSR1 LAPTM4B LAX1 LAYN LEPROT LIMA1 LTA LY75 MAGEH1 NAB1 NDFIP2 NETO2 NFAT5 NFE2L3 NPTN PTPRJ RNF145 RRAGB SLC35F2 SOCS2 SSH1 SSTR3 TFRC THADA TIGIT TMEM184C TMPRSS6 TMT1A TNFRSF18 TNFRSF4 TRAF3 VDR ZBTB38 ZNF282
Column: 41416_2024_2666_MOESM10_ESM.xlsx-Immune_Related_Pathway-Unnamed_43

Genes (10): DDX4 IFIT1 IFIT2 IFIT3 IRF7 ISG20 MX1 MX2 RSAD2 TNFSF10
Column: 41416_2024_2666_MOESM10_ESM.xlsx-Immune_Related_Pathway-Unnamed_44

Genes (429): AADAT ABCG4 ABI3BP ABR ADCY1 ADGRB3 AEBP1 AGPAT4 AGTRAP AHCY AHI1 AHNAK AKAP6 ALDH3A2 ANKS1A ANLN ANXA1 ANXA11 ANXA5 AQP1 ARHGAP15 ARHGEF10L ASF1B ASTN2 ATP2B4 AURKA AURKB AXL BACE2 BAZ2B BCL3 BIRC5 BLM BPHL BRCA1 BTN3A2 BUB1 BUB1B C14orf132 C1R C1S C3 CA10 CACNA2D3 CAMK2B CASD1 CASP4 CBFA2T2 CCDC34 CCNA2 CCNB1 CCNB2 CCND2 CCNF CD63 CDC20 CDC25A CDCA2 CDCA4 CDCA5 CDCA8 CDH4 CDK2 CDK4 CDKL2 CDKN3 CDON CDRT4 CDT1 CEBPD CENPA CENPF CENPI CENPM CEP55 CEP72 CFH CFI CHAF1A CHD5 CHEK1 CIB1 CKAP2L CKS2 CLASP2 CMTM7 CNIH4 CNR1 COL12A1 COL15A1 COLEC12 COX8A CPEB3 CPNE8 CRTAP CSF1R CYBRD1 DAB2 DAPK1 DCN DEPP1 DET1 DGKB DHRS3 DIAPH3 DIXDC1 DNAJC9 DOCK1 DPYSL3 DPYSL4 DSN1 DTL DYNC2I2 E2F1 E2F2 E2F8 EDNRB EEIG1 EHD2 EHD4 EME1 EMP1 ENDOG ENTPD3 EPB41L2 EPB41L3 EPB41L4B EPB41L5 EPHA5 EPN2 EPS8 ERC2 ESPL1 EXO1 EYA4 F3 FANCA FANCD2 FBXO5 FCGRT FEN1 FMOD FNBP1L FOXM1 FSTL3 FXYD1 FXYD5 GAB2 GABRB3 GARNL3 GAS2 GDAP1L1 GINS2 GLRB GLT8D2 GMNN GNAI1 GPC4 GPR85 GSDME GSN GTSE1 H2AZ1 HDGF HEXB HIVEP2 HMGB2 HMGCLL1 HOXC9 HROB IFI16 IFITM2 IGFBP6 IGSF10 IGSF3 IL10RA IL13RA1 IL1R1 ING4 INPP1 ITGB4 JCHAIN KCNH8 KCNK10 KCNQ2 KIF11 KIF1B KIF20A KIF22 KIF2C KIF4A KIF5C KIFAP3 KLF9 KLHL23 KLHL7 KNTC1 LAMB2 LAMP2 LATS2 LDHA LGALS3 LIMA1 LIMS2 LITAF LMNA LMNB2 LRP10 LSM4 LTBR LYN MAF MAGI2 MALL MAN1C1 MAP3K12 MAP6 MAP7 MAPKAPK2 MASTL MCM10 MCM2 MCM3 MEF2C MELK MKI67 MRPL12 MRPL58 MS4A6A MSN MTMR9 MTSS1 MVP MXI1 MYT1L NAALAD2 NCAPG NCOA7 NDE1 NDFIP1 NEIL3 NEK2 NFKB1 NIBAN1 NLN NPC2 NRCAM NTHL1 NUDT1 NUF2 NUSAP1 NXT2 OAF ODC1 OIP5 OSMR PAK4 PAK5 PBK PCLAF PCNA PDPN PGM2L1 PIGZ PIK3R1 PIMREG PIP4P2 PKIA PKMYT1 PLCD4 PLEKHA4 PLK1 PLPP1 PLS3 PLSCR1 PLSCR4 PLXNC1 PMP22 POLA2 POLE2 POLQ PON2 PPFIA2 PPFIBP1 PPP3CB PPP4C PRC1 PRIM1 PRKAG2 PRKCZ PROCR PROS1 PRSS23 PSD2 PSRC1 PTBP2 PTPRA PTPRE PTPRH PTTG1 PYGL QPCT RAB15 RAB31 RAB6B RACGAP1 RAD51AP1 RAD51C RAD54L RAI14 RAPGEF6 RASA1 RECQL4 REEP1 REV3L RFC2 RFC3 RFC4 RFC5 RFWD3 RHOJ RMND1 RNASE1 RNASE6 RNASEH2A RNF11 RRM1 RRM2 S100A10 S100A11 S100A16 SAAL1 SAC3D1 SACK1D SAE1 SCN9A SDCCAG8 SELP SERINC1 SERPINB1 SERPINF1 SGO1 SH3BGRL SH3BGRL2 SHANK2 SHCBP1 SKAP2 SLAIN1 SLC15A3 SLC25A10 SLC66A3 SLFN11 SMC4 SOD3 SP110 SPAG9 SPHK1 SPTB SRGAP1 SRPX SS18L1 SSR3 SSR4 SSRP1 STAB1 STING1 STK10 STK31 STMN4 STOM SULT4A1 SUSD6 SWAP70 SYPL1 TACC1 TACC3 TECTA TEDC2 TFAP2B TGFB3 TGFBI TGFBR2 TGFBR3 THAP2 TIMELESS TK1 TM4SF1 TMEFF2 TMEM109 TMEM169 TMEM47 TNFRSF10B TNFRSF1A TOP2A TOPBP1 TPBG TPX2 TRAM2 TRIM22 TROAP TSEN54 TTK TYMS UBE2C UBE2T UHRF1 ULK2 USP53 VCL VGLL4 VIM VKORC1 VRK1 WDHD1 WDR1 WDR47 WDR54 WDR62 WDR74 WDR76 WEE1 WIPI1 XKR6 XRCC2 YAP1 ZBTB4 ZDHHC17 ZNF25 ZWINT
Column: 41416_2024_2666_MOESM11_ESM.xlsx-Predictors-Table_S10_List_of_Predict_Genes

Genes (282): AADAT ABCG4 ABR ADCY1 ADGRB3 AGPAT4 AHCY AHI1 AHNAK AKAP6 ALDH3A2 ANKS1A ANLN ANXA1 ANXA5 ARHGAP15 ARHGEF10L ASTN2 ATP2B4 AURKA AURKB AXL BACE2 BAZ2B BPHL BTN3A2 BUB1B C14orf132 C1R C1S CA10 CACNA2D3 CAMK2B CASD1 CBFA2T2 CCDC34 CCNA2 CCNB1 CCNB2 CCNF CDC25A CDCA4 CDCA8 CDK4 CDKL2 CDON CDRT4 CENPA CENPF CENPM CEP72 CFH CHAF1A CHD5 CHEK1 CIB1 CKAP2L CLASP2 CNIH4 CNR1 COL12A1 COL15A1 CPEB3 CPNE8 CRTAP DAPK1 DET1 DGKB DHRS3 DIXDC1 DNAJC9 DPYSL3 DPYSL4 DTL DYNC2I2 E2F1 EDNRB EEIG1 EHD4 EME1 EMP1 ENTPD3 EPB41L2 EPB41L3 EPB41L4B EPB41L5 EPHA5 EPN2 EPS8 ERC2 EXO1 EYA4 FEN1 FNBP1L FOXM1 FXYD5 GAB2 GABRB3 GARNL3 GAS2 GDAP1L1 GINS2 GLRB GLT8D2 GNAI1 GPC4 GPR85 GSDME GSN H2AZ1 HDGF HIVEP2 HMGCLL1 HOXC9 HROB IGSF10 IGSF3 IL13RA1 ING4 INPP1 KCNH8 KCNK10 KCNQ2 KIF1B KIF22 KIF5C KIFAP3 KLHL23 KNTC1 LDHA LIMA1 LITAF LMNB2 LRP10 LSM4 LTBR MAF MAGI2 MAP3K12 MAP6 MAP7 MAPKAPK2 MASTL MCM10 MCM2 MEF2C MELK MKI67 MRPL12 MRPL58 MSN MTMR9 MTSS1 MXI1 MYT1L NAALAD2 NCOA7 NDFIP1 NFKB1 NLN NPC2 NRCAM NUDT1 ODC1 OIP5 PAK4 PAK5 PGM2L1 PIGZ PIK3R1 PIMREG PIP4P2 PKIA PLCD4 PLPP1 PLS3 PLSCR1 PLXNC1 PMP22 POLA2 PON2 PPFIA2 PPFIBP1 PPP3CB PPP4C PRC1 PRIM1 PRKAG2 PRKCZ PROS1 PSD2 PTBP2 PTPRA PTPRH QPCT RAB15 RAB6B RACGAP1 RAD51AP1 RAD51C RAI14 RAPGEF6 RASA1 RECQL4 REEP1 REV3L RFC2 RFC3 RFC4 RFC5 RMND1 RNASE1 RNASEH2A RNF11 RRM1 S100A10 SAAL1 SAC3D1 SAE1 SCN9A SDCCAG8 SERINC1 SH3BGRL SH3BGRL2 SHANK2 SLAIN1 SLC25A10 SLC66A3 SLFN11 SPAG9 SPHK1 SPTB SRGAP1 SS18L1 SSR3 SSR4 SSRP1 STING1 STK10 STMN4 STOM SULT4A1 SUSD6 SWAP70 SYPL1 TACC3 TECTA TEDC2 TFAP2B TGFB3 TGFBI TGFBR2 THAP2 TK1 TMEFF2 TMEM109 TMEM169 TMEM47 TNFRSF10B TNFRSF1A TOPBP1 TRAM2 TROAP TTK UBE2T ULK2 USP53 VCL VGLL4 VIM VKORC1 VRK1 WDHD1 WDR1 WDR47 WDR54 WDR74 WEE1 ZBTB4 ZDHHC17 ZNF25 ZWINT
Column: 41416_2024_2666_MOESM11_ESM.xlsx-Predict_rules-Table_S10_List_of_Predict_Rules

Genes (278): ABI3BP ADCY1 ADGRB3 AEBP1 AGTRAP AHNAK ANLN ANXA1 ANXA11 AQP1 ARHGAP15 ASF1B AURKA AXL BACE2 BCL3 BIRC5 BLM BRCA1 BUB1 BUB1B C1R C1S C3 CASP4 CCDC34 CCNA2 CCNB1 CCNB2 CCND2 CD63 CDC20 CDC25A CDCA2 CDCA5 CDCA8 CDH4 CDK2 CDK4 CDKN3 CDON CDRT4 CDT1 CEBPD CENPA CENPF CENPI CENPM CEP55 CFH CFI CHAF1A CHD5 CHEK1 CIB1 CKS2 CMTM7 CNIH4 CNR1 COL12A1 COL15A1 COLEC12 COX8A CRTAP CSF1R CYBRD1 DAB2 DCN DEPP1 DHRS3 DIAPH3 DOCK1 DPYSL3 DSN1 DTL DYNC2I2 E2F1 E2F2 E2F8 EDNRB EHD2 EHD4 EME1 EMP1 ENDOG ENTPD3 EPB41L2 EPS8 ESPL1 EXO1 F3 FANCA FANCD2 FBXO5 FCGRT FEN1 FMOD FOXM1 FSTL3 FXYD1 FXYD5 GARNL3 GDAP1L1 GINS2 GLT8D2 GMNN GPR85 GSN GTSE1 H2AZ1 HDGF HEXB HMGB2 HROB IFI16 IFITM2 IGFBP6 IGSF10 IL10RA IL13RA1 IL1R1 ITGB4 JCHAIN KCNK10 KIF11 KIF20A KIF2C KIF4A KIFAP3 KLF9 KLHL7 KNTC1 LAMB2 LAMP2 LATS2 LDHA LGALS3 LIMA1 LIMS2 LITAF LMNA LMNB2 LRP10 LSM4 LYN MAF MALL MAN1C1 MAP7 MAPKAPK2 MCM10 MCM2 MCM3 MEF2C MELK MKI67 MS4A6A MVP NAALAD2 NCAPG NDE1 NEIL3 NEK2 NIBAN1 NTHL1 NUF2 NUSAP1 NXT2 OAF ODC1 OIP5 OSMR PAK5 PBK PCLAF PCNA PDPN PIMREG PIP4P2 PKMYT1 PLCD4 PLEKHA4 PLK1 PLPP1 PLS3 PLSCR1 PLSCR4 POLA2 POLE2 POLQ PON2 PPFIA2 PRC1 PRKCZ PROCR PRSS23 PSRC1 PTPRE PTTG1 PYGL RAB31 RACGAP1 RAD51C RAD54L RAI14 RECQL4 REEP1 RFC4 RFWD3 RHOJ RNASE1 RNASE6 RNASEH2A RRM1 RRM2 S100A10 S100A11 S100A16 SAC3D1 SACK1D SAE1 SELP SERPINB1 SERPINF1 SGO1 SH3BGRL SHCBP1 SKAP2 SLC15A3 SLC25A10 SMC4 SOD3 SP110 SPHK1 SRPX SSRP1 STAB1 STING1 STK10 STK31 STMN4 SUSD6 SWAP70 TACC1 TACC3 TEDC2 TGFB3 TGFBI TGFBR2 TGFBR3 TIMELESS TK1 TM4SF1 TMEM109 TMEM169 TMEM47 TNFRSF10B TNFRSF1A TOP2A TPBG TPX2 TRAM2 TRIM22 TROAP TSEN54 TYMS UBE2C UBE2T UHRF1 VGLL4 WDHD1 WDR62 WDR74 WDR76 WIPI1 XKR6 XRCC2 YAP1
Column: 41416_2024_2666_MOESM11_ESM.xlsx-Predict_rules-Unnamed_1

Paper: PMC7616008
